Paper: PMC7930198
Source: Rummagene, which extracts columns of genes from supplementary tables. Genes are given as human symbols even where the study used another organism, and not in the table's order.

Column: 41467_2021_21615_MOESM8_ESM.xlsx-Sheet1-TABLE_4_Antibodies_used_in_digital_spatial_profiling
Caption: Slides were deparaffinized and rehydrated in staining jars by incubating for 3 × **5**  Supplementary Data 5
Genes (36): ICOS AR IL7R PTPRC CD68 PDCD1LG2 SMN1 IDO1 CD44 BCL2 GAPDH B2M SYP CD163 NCAM1 ARG1 TNFRSF18 S100B CD276 STING1 CD274 CD34 LAG3 FOXP3 VSIR CD14 CD27 PTEN CEACAM8 CD80 HAVCR2 CTLA4 CD40 CD8A CD4 GZMB

Column: 41467_2021_21615_MOESM8_ESM.xlsx-Sheet1-Unnamed_1
Caption: Slides were deparaffinized and rehydrated in staining jars by incubating for 3 × **5**  Supplementary Data 5
Genes (54): PDCD1LG2 CD27 CD80 PGR CD68 CD40 ITGAX GZMB IL7R VSIR PTPRC MKI67 ARG1 ICOS TNFRSF9 CD44 CTLA4 PDCD1 CD14 MS4A1 S100B FAP STING1 CD8A TNFRSF18 MLANA IL2RA BCL2 AR PTEN FOXP3 CEACAM8 ACTA2 TNFRSF4 CD276 RPS6 CTAG1B CD4 H3C1 EPCAM CD74 B2M GAPDH FN1 SYP HAVCR2 NCAM1 CD274 CD163 CD34 ERBB2 IDO1 LAG3 ESR1

Column: 41467_2021_21615_MOESM4_ESM.xlsx-Transcript-Supplementary_Data_File_1_Genes_analyzed_by_DSP_Transcript_Profiling; 41467_2021_21615_MOESM4_ESM.xlsx-Transcript-Unnamed_1
Caption: factor (FGF), and mitogen activated protein kinase (MAPK) activity, loss of the retinoblastoma gene (RB**1**)  Supplementary Data 1
Genes (2072): NUDT1 CEBPE FZD7 F12 SLC4A10 MRAS ARG2 IL6ST XPA CXCR3 KY COL5A1 DUOX1 SGK1 PRF1 VNN2 ITGB3 FGFR2 ZEB2 PPBP GRB2 AFDN EPM2AIP1 DUSP4 CGAS TRIP13 EBI3 ZBTB16 CDC6 E2F7 FHIT MSH2 TLR1 CD163 TPM1 PRR5 ITGA6 CCL16 ENPP3 MRC1 CLEC6A PTTG1 LMO3 MMP2 MAF CST7 RAF1 DLK1 DLL4 NUF2 BGN DNASE1L3 FANCF S1PR3 SERPINH1 PLCE1 ITGAV SERPINA1 UBA7 TIRAP ALCAM NSD2 CCR1 USP9Y CCND3 SFXN1 IL7 MS4A6A ADCYAP1 TRAF3 TGFB2 ITLN1 IGF2R FOXJ1 POLR2D DDB2 GZMB POU2F2 CD8B HSP90B1 IL13RA2 MX1 FANCL OLFML2B MADCAM1 PTPRM NFATC4 HLA-DRB3 BMP6 RIGI GNAQ NEFL TXK BRD1 SPP1 LAMA5 TBX21 SLC32A1 MMRN2 PATL2 FOXC1 GAGE1 MCM10 DUSP8 PRL CUX2 MMP1 CMA1 RNF146 GLI3 AREG IL1R2 CD2 UTY AGXT ICAM4 RPL7A LAT CCNE1 CDK12 MME IL6R JAG2 APC RASAL1 TLNRD1 ARID2 TNFRSF19 SKP1 RUNX3 CPNE3 PGPEP1 ITGB6 CEACAM8 CX3CR1 ITGB2 CLEC5A PRKCA CTSL WIF1 PMEPA1 NOTCH2 ZIC2 CCL4 PSMB10 IL2RG RELA EPCAM WNT4 SOX17 AXL ASPM TBP PRG2 HLA-E MAP2K6 SDHA BMP5 BDNF IFNGR1 FZD8 S100A8 LEFTY2 INPP4B RIPOR2 NCAM1 CD59 PRKCG GATA3 MMP25 ATG10 TIAM1 CDKN2C FN1 FGF1 MACIR PBX1 C4BPA NELL2 CEACAM3 CD28 FBLN1 CHEK2 FCGBP CLTC LCOR CD84 DLGAP5 NOS2 FGF7 HCLS1 SMO PSMB2 IL27 ACTL6B RPS6KA5 MIB1 CCL2 FOLH1 RHOB PCSK9 SMARCA4 PTPN22 MECOM WNT5A NOTCH3 CDKN2A CDH11 KRT16 CXCL11 HLA-C YTHDF2 ASIP S100A12 FGF23 AGBL3 IKBKG AICDA MELK PTPRR CCL21 P2RY10 IL2RB PRAME CCL4L2 CD81 PPP3CA FCGR2B CASP9 LOXL2 SRP54 CCL23 ECM2 IFT70A ANGPTL4 KIR3DL2 ARHGAP15 NOX1 SFRP2 CLEC14A KRT23 ATG7 COLQ ITGA2B POU5F1 SLC38A6 CXCR1 TLR8 PIK3R5 MAPK1 MLF1 C9orf152 ZEB1 ADGRE1 MDC1 MRE11 SPN FASLG VCAN SRD5A2 AMBP MBNL1 CD27 IFNA8 TNXB SBNO2 FANCG NLRP3 ANXA1 CD274 ALAS2 DNM1 ROR2 MASP2 CACNB4 SLC38A11 SPOP EGR1 NF1 KIF23 IRF9 HK2 PRC1 CAMK2B FSTL3 CDKN1C CSF1 CD5 FAAH2 IL20RA IL10RA IL5 TNFSF15 CXADR PAK5 NOD1 IL1RAPL2 RXRG CTAGE1 TSPAN7 THEM4 VEGFC KRT5 TPSB2 MRNIP TCL1B IFNA1 CD99 BRCA2 CD22 CDKN1A ALKBH3 CARD11 CD6 KDM5C STC1 NLRC5 NOD2 KRT6A HPSE AXIN1 NFATC1 LGALS2 HOXB13 MAGEA3 MCAM MDM4 EREG MPL KRAS KRT72 PFKM LY9 PLA2G5 RASGRP1 LIFR ORC6 FZD1 ETV1 LAIR1 TPSAB1 GRAMD4 GTF3C1 IL36R EDN1 LUM FBP1 ABL1 ASGR1 FBXW7 PGF TIPARP IFNA2 GPR171 DTX3 SRSF2 CHGA E2F5 IL1A NID2 POLB PSEN2 HDAC11 DNMT3A SLCO2B1 FCN1 LFNG NGFR HUNK ID1 ATF3 PMS2 PNOC FEZ1 VCAM1 PCSK1 MT1X ITGAX CYB561 IFI35 PI16 TAB1 PTGER4 H2AX ITGA7 IRF2 OAZ1 RAD50 TMPRSS2 CD180 DEFB134 DTL CIC SPRY4 ETV7 NFATC2 PTGIS CMTM4 ANKRD34A FOXA1 RTKN2 TAL1 CR1 IL5RA MAD2L2 CTSW AKT1 TSPAN15 DKK3 IVL CHAD ETS1 FYN CEP55 PGK1 ME2 KLF10 BRCA1 AXIN2 CD72 ITGB1 HAS1 MLPH MAP3K7 IL22 CD69 MAP2K4 PMEL SIGLEC5 CDC7 NR4A3 PPP2CB CCL17 APOBEC3H GPS1 COXFA4L2 COL3A1 BIRC3 TPO ITCH HNF1A RAD21 RNF43 SRPX GPA33 LYZ HDAC10 CCR2 GDF6 IL34 CASP12 CCNA1 STAT6 ADORA3 GPBAR1 TYMS MAPK8IP1 LTBR CD276 SNAI2 MAPK8IP2 RASGRF1 KBTBD8 PAX8 COL1A1 MAML2 CSRNP1 TICAM1 STEAP2 C9 POLE2 HRAS HLA-DMB CPSF7 PASK IRS1 SOX11 CASP3 CDH1 TNFAIP6 KLRD1 SSX4 COL4A1 ANK3 IL15 EZH2 CD40 CLEC7A PIK3CA TCF3 SOS1 BMP2 HMGA2 TNFRSF10D TNFRSF17 KRT8 CFB JUP SLAMF8 FUT8 PPP2R2B EXO1 ITK CD44 IFIT1 SMAP1 BATF ATG12 PPL JAML DSC3 NASP DUSP10 CDC25A KRT14 RAG1 PTCH1 NOS3 EBF1 NDRG2 AURKA IGFL2 HOXC6 ICOS ENC1 IGFBP2 MT1M TPX2 JAG1 FLNA JAKMIP1 ARF1 WNT2B IDH2 MAGEA12 MAL AKAP1 OAS1 CD48 RAC2 MMP11 RAD51C ACVR1C MCM7 SIN3A SPINK1 TARP COL6A3 PDGFRB HLA-DQB2 FCGR3B NSD1 AIRE TAP1 PROK2 TBK1 EPOR PLCB1 CCR3 PCK1 CMPK2 HAVCR2 FCGR3A MSR1 SPOCK2 F2RL1 TTK FGF3 POU3F2 BNIP3L FAM177B BTNL8 THBS2 PIK3R1 KLRG1 GSN PTGS2 HLF IRAK4 ITGA9 CD74 CXCL9 VTCN1 PRKCB SCARA5 RPL17 HDAC2 FZD2 MCM4 IL1B PRDM1 SH2B2 FLNC CCL3L1 NAP1L2 PDCD1LG2 UBE2T GABPA CSF2 FOSB IL18RAP RHOA LRRN1 INSM1 CYP27A1 CXCL5 CCR5 CD24 SMAD4 PCDH12 CLEC9A CHRNA2 IRF7 MAPT SLC1A5 NF2 C7 ZMAT4 CCR6 MAP2K3 RGMB SOCS2 IKZF2 NAT1 CALML5 NTN1 TNFRSF25 C3 TWIST1 EPPK1 TMEM140 FOSL2 KIF11 CDK2 TP73 CD53 ADAMTS4 DPEP1 MAPK10 CNR2 PASD1 ZNF777 IFI16 COL22A1 PDGFC FGFR3 SYT17 CD40LG FANCA DCLK1 MED12 EFNA3 CXCR4 ECSIT PRUNE1 HLA-DPB1 IL32 LEF1 COL4A4 DRC2 ATR CTSG IGFBP5 CD247 REN SIGLEC1 KIF20A AURKB ZMAT3 ITGA5 GDAP1 CCL25 GUSB ATF2 LEP SLC2A14 NRDE2 CD248 PARP9 E2F2 HPGD RALGDS CMIP IRF4 SLC39A6 DUSP5 IL11RA BNIP3 SELPLG CCL8 RBL2 MFNG LGR6 TFDP1 WNT10A B2M PLD1 MGAM NKG7 RICTOR DDR1 IL26 CCNB1 IFI27 FANK1 JAK3 COL4A6 DAXX CLEC4E NOS1 CYP19A1 TNFRSF10B EGR3 LIG4 TNFSF9 USP18 PLA2G6 FGF2 CD300A PLK1 IL24 CD68 NFIL3 NFE2L2 PPARG CXCL12 TIGIT MKI67 FAS CREB5 HLA-DMA TGFB3 ENDOG MIXL1 CR2 CCRL2 PPP1R3G CD3D MYC IFNB1 LDLRAP1 PNMA1 SRD5A1 CHI3L1 C8B PLA2G4E SELL WNT11 COL2A1 TYMP BAIAP3 EFNA5 HES5 MXRA8 SPACA3 SOCS1 IL12RB2 STK11IP EP300 PARP12 RASGRP2 LY6E GOT1 S100A9 FKBP5 PLA2G3 EGF LILRB3 C3AR1 TREM1 CXCR6 MLANA CTCFL PCDH9 MAPK11 ADA BRD2 VMO1 ALK FGF20 CASP7 IFNA17 DLX1 CCL27 ANKRD55 NUMBL EPHA2 PTX3 RRAS2 CBL CLCF1 IGFBP3 WNK3 HES1 IFNL2 MYD88 TNFSF10 FBXO5 NR0B2 BLNK BCOR DEPTOR FCGRT PWWP3A ST6GAL1 COLEC12 KBTBD11 LY75 ALKBH2 IDH1 SIRPA ARNT2 LAIR2 BAG1 PLD4 PIN1 PURA MCM2 P2RX5 FGF8 ERCC6 PLAU CCL20 CD1B TRAF2 SNAI1 KRT17 MAP3K20 RIPK1 TOLLIP DKK4 PTTG2 GPNMB NKD1 RBX1 FGF22 FUBP1 KLRB1 CCL22 TBL1XR1 PTCD2 CCL19 NECTIN1 L1CAM SCG3 PIK3R2 PPARGC1B IRF1 COL6A6 MST1R TRAF6 ZNF366 BRAF ERCC2 NPM2 TXNIP CLEC4A CDK4 BUB1B IGF1 CCNE2 IRAK2 LRP5 CREB3L1 MAGEA1 GADD45A LRP8 HAVCR1 COL15A1 PPP3CC DOCK9 FGF14 TNFRSF18 BAX CD207 MAP3K13 FCER1A INHBB CD14 LILRA3 GIMAP7 MAP3K1 STEAP1 ILF3 CMTM6 XCL1 LASP1 RABGAP1 CCNO PTCRA ICAM3 CD63 ZBTB20 PGM2L1 IL22RA1 MARCO PI3 KEAP1 PROCR SPRY1 TMT1A TNFRSF14 KLK2 SREBF1 DLL1 TDO2 ICAM5 UBC MEF2C YRDC IBSP NFIB RUNX1T1 SYK MSH6 CACNA1G ANGPT2 CLEC4D CD96 CHGB NFKB2 NMB KDM6A MAP2K1 DMBT1 MAPK7 TNFSF13 ANO7 FGF9 HOXA9 NEK1 TIE1 GPR20 EPHX2 NFKBIE E2F8 STAT3 ARHGEF15 ESR2 ISG20 MLLT3 NFKB1 NOTCH4 MMP9 RELN CXXC4 G6PD SAMD9 CACNA1H VSIR BCL6 CCL14 MAPK12 CES3 MASP1 WNT7B ELANE NTRK2 DPP4 ESR1 PFDN5 LRP6 CRP ZNF831 IL33R SLC16A2 CENPM ASGR2 MXI1 LGALS9 IGF1R CSRNP3 LILRA1 CA4 CCR8 ITGAE CDKN1B PSMD7 TPI1 ITGA8 ROCK1 GRIN2B TNR GNGT1 CFH IFNAR2 SPIB CALB2 LILRB4 IL11 HSPA6 DLL3 CCR7 PCK2 CD79A MT1G TERT BST1 FLT1 SLC24A4 APOL6 RUNX1 RRAD DST LY96 ITGA3 ARPC5L KRT10 GLUD1 CXCL3 H3C8 MICB MYCT1 CEBPA TRAF7 CD1A TGFB1 PIAS4 SH2D1A IKBKE TNFRSF1A TPRG1 PLA2G4C TNFRSF11B TNFRSF13B ERO1A BID JUNB CEACAM1 PTPN11 TLR5 MUC4 KRT18 S100B DDIT3 FOXM1 WNT10B PRKACG SDC1 IRF5 HELLS PSMB5 PRKACB C2 ANGPT1 KMT2D PCLAF TNFRSF10C ADH1C HLA-F VEGFA HIF1A HDAC6 GRB7 APOC1 CXCL13 TLX1 MFGE8 IL3RA CACNA1E E2F1 SPANXB1 EME1 CD7 SHC3 MAN1C1 BATF3 CXXC5 GEM ENHO TEK ABHD1 SAMD3 TRIM22 PLAT TMEM45B FLNB ARAP1 SSX1 TAP2 PCNA FCRL6 FGF12 PDZK1IP1 IL9 U2AF1 REPS1 TPTE LCN2 FGF16 SAMSN1 IL4 LAMA1 CD200 SHC4 FANCE PLA2G4F BRD7 EIF2AK2 MS4A1 CYBB THEMIS ATRX PML DNMT1 INPP5D AIM2 CACNA2D3 SOX9 SH2D1B SOD2 E2F3 ITGA2 NSD3 ATM PKMYT1 KMT2C KRT1 PRKCD RAB7A TLR9 CCL7 FGF10 CD86 IFIT2 ITGAL SHC2 PDCD1 ASF1B FLT3LG IL15RA TP53 GRIA3 DDX43 LTB DACH2 LRP1 CDH2 COCH CCNA2 TNFRSF10A MNX1 SKA1 COL17A1 BRD4 POLR1B ICAM1 RORA CXCL6 DTX3L IL10 PMCH VPREB3 MT2A ICAM2 FZD10 MAVS C1QB FCGR1A DSP COL1A2 SMAD2 SERPINB2 PPP3CB CCL26 TGFBR1 CDCA8 CACNA2D4 CENPF PTGES TGM3 PALB2 LILRA4 CD36 SKP2 PBK DKK2 COL4A5 SYP PLAUR ARG1 SIGLEC7 GDF15 CKB PLA2G7 CACNG6 TMEFF2 TNN NRG1 MAFF CD1C CAPN2 BMP8A SIRPB2 CCND1 PCDH7 ZFP36 IL12B DNAJC15 DBNDD1 WT1 PHGDH BTG2 FCER2 IL21R BCL10 TNFSF12 PLEKHG7 RYBP PIK3CG KLF4 UBE2C CARD9 LAMB4 MCL1 LILRB2 CCL15 TLR6 GZMM HSPA1A TCF7 XCR1 FASN IFNAR1 SNX3 PITX2 HOXA11 CD3G FCGR2A TAF3 ARID1A FCAR HDAC1 COL8A1 CNTFR AQP9 PDLIM4 P4HA2 SF3B1 DUSP2 SMC3 TNFSF8 ELMO1 KIF21A CHEK1 SOX10 RFC4 SULF2 PRKCE HHIP CD19 MBL2 AKAP12 IRGM MTF2 CD58 FUT5 PSMB8 FAP C1QBP DTX1 GBP1 OSM HLA-B HDAC5 DKK1 FGF21 CELF3 PLA2G1B VSIG4 NCF4 PC KLRK1 PDGFD CD164 CD244 TPM4 FEN1 NTRK1 TBXAS1 HEY1 GNA11 B3GAT1 WNT16 CDKN3 ANLN CASP8 CD33 LILRA5 HMGA1 THBS4 POLD1 PAK3 JUN MAP3K8 IGLL1 NDC80 MUTYH IDO1 ITGAM ERBB2 ZWILCH CAMP FGF11 ALDOC SNAP25 IFI6 FGFR1 TET2 API5 CCNB3 PRMT8 CBLC MAP3K5 ANP32B KIR2DL1 CASP1 ACVR2A SMPDL3A NGF SSPN GMIP ATG5 MNAT1 MAP4K2 IRAK1 HLA-DPA1 TNF FANCB TLR4 DUSP1 HHEX IFNL1 IL1R1 SEMG1 COL11A2 A2M HLA-DRA HPGDS MYBPC3 MEN1 PTPN5 MAGEB2 CNOT2 STAT1 PRKAR2B NFATC3 DIPK2B CD55 PKP3 IFITM1 WNT3A CCL13 KLRC4 SOST LIPA CXCL16 SMAD5 ROPN1 PTEN OAS2 LRRC32 RBMXL3 CCL28 IFI44L PYCARD FOLR2 LIF APOE ITGB8 TNFRSF9 CHUK APH1B GPM6B KRT73 CLEC17A PALMD TRIB3 RORC IL23A ADM WNT5B FFAR2 PHF6 FCRLA BBC3 RAD54L HK1 ZBTB32 IL25 HTR7 TRIM25 TWF1 IL19 TTC16 CDKN2D BRD3 MYBL2 C1S C1orf54 KRT6B CDC14A THBS1 GIMAP6 ITGA1 ABCB1 APP PROM1 SGK2 MS4A7 RNASE2 IFIT3 GZMA RASGRF2 C5AR1 CD70 CRABP2 NR4A1 SECTM1 CDC25B TCF7L1 HDAC4 LRRN3 FGFBP1 IFNGR2 ASCL1 SRRM3 TOP2A EGFR HLA-DOA DUSP6 HGF CSF1R EPO PPP2R3A CTAG1B IL2 FGF13 PIK3CD GBP2 RNLS GADD45G LEFTY1 FGF4 TGFBR2 CLU LAMP2 WNT7A LCP1 CXCL10 PSMB7 STAT4 KIF2C IHH KRT19 FGF6 AKT2 PVR GNLY RIPK3 BMPR1B MAGEA4 SMC1B CACNG4 IRAK3 LTA LCK MAPK8 STK11 COMP AP3M2 FGF18 BIRC7 GZMH GPC4 KLF6 FZD4 VHL IER3 TREM2 PPP2R2C SERPING1 CD160 CMTM2 TMEM163 DSG3 SP1 MBNL3 SLC2A3 FCER1G HSD11B1 SPRY2 LGALS3 JADE1 CCND2 LRP2 MET GLUL PAX5 PLK2 IL1RN EIF2B2 MYB FAM13C ASXL1 CSF3R CCL3 CD4 CREB3L3 PDPN CD79B PLA1A FADD PLPP1 CTSS PPP3R2 LDHA IL22RA2 FPR3 IL4R LYPD2 CFP ADAM12 HLA-DQB1 WNT2 DAB2 EIF5AL1 C8G PBX3 TWIST2 CDK6 FZD3 MAGEC1 REL CD1E KLK3 CCL24 SIX1 PPARGC1A MYBPC1 RET SOCS3 CAMK2N1 MMP7 SOS2 PPP3R1 NR3C1 TSHR MEFV EFNA1 NUP107 ATP2A2 NKX2-1 CD8A SLC11A1 ADGRF4 ZNF860 LAMP3 TNFSF14 E2F4 EIF4EBP1 RNF8 FLT3 GHR NCR1 POLD4 LBP ZBED2 FLG JAK2 TRAF1 COL5A2 FCRL1 GBP4 ATP6V0D2 ARHGEF5 ALPL C1orf115 SPA17 TBC1D10B GZMK SLAMF7 LAMC2 POU2AF1 SFRP1 PSMB9 KRT7 JAK1 LAMB3 TNFSF13B IL1RAPL1 RPTOR BCL2A1 H3C10 MICA DTX4 HPRT1 PDK1 PDGFA ARNT NUPR1 DDIT4 IL17F RB1 CD209 TNFSF18 POLR1G FGF19 PLA2G10 ANKRD28 ETV5 IL2RA GPRC5B TNKS CDK1 PFKFB3 GLS BHLHA15 CYP11A1 ITGB7 POLR2H IL6 CD47 ULBP2 HLA-DRB5 XCL2 ZAP70 TUBB CTNNB1 SFRP4 SLC1A3 SCN3A ERG FZD5 AR ICOSLG LAMC3 KLRC2 KRT86 C6 SLC18A2 TCL1A SCT ENTPD1 PARM1 NODAL SIRT4 CACNB3 LTK KIZ CREB1 C5 CALML3 PRKACA WDR76 PRKAR1B ZNF205 TPM2 BLVRA CMKLR1 TSLP GSK3B MR1 DRAM1 WNT6 ZNF184 COL4A3 OLR1 STING1 LAMP1 CCR9 CDH3 ABCF1 ELK1 C1R BMP4 MAP3K14 TNFRSF1B FUT7 FOXL2 BAD PTGDR2 NFKBIA TPSD1 CCR4 IL16 ARHGAP31 MDM2 IL33 PGR CACNG1 WEE1 ANPEP GNG7 C1QC CD9 C8A RIPK2 HCK TLR10 IL18 LTF ITGB4 SETD2 ETV4 SIGIRR IQGAP3 SLAMF1 XRCC4 GPSM3 PTPRC GRIN1 LGR5 LILRB1 LYN ZC3H12A NOG FOSL1 CXCL14 P2RY13 TRAT1 CXCR2 CX3CL1 CCL18 CACNA1D JAM3 EFNA2 PLA2G4A ZNF683 KIT PIK3CB ALDH1A3 TRIM21 ITGA4 SLAMF6 BMP7 CTSH HERC6 SHC1 AKT3 NCOR1 DOK7 CTLA4 INHBA SERPINB5 SRRM4 MT1E FAM124B WIPF1 FST GNG12 PDGFRA FOXP2 BHLHE40 TLR2 PIK3R3 BLK RPS27A EGR2 OASL BCAT1 IL17B CACNA1C CT45A1 PSEN1 STEAP4 DTHD1 GADD45B CRTAM CFD PECAM1 BCL6B HSPB1 FH SLC12A3 RPS6KA6 ACP5 NPM1 BBS1 TNFAIP3 BIRC5 ATF1 IFIH1 IL13RA1 FUT4 IL23R CXCL8 SLC45A3 OAS3 BST2 IL7R ALPI TNC ETS2 GAS1 CDKN2B CRLF2 TNFRSF11A H3-3A CEACAM6 TFEB MYEOV ID2 CREB3L4 TNFRSF4 KCNA5 LCN10 TNFSF4 NBN TANK RPLP0 GPR160 SCEL AQP1 CD80 NFAM1 IL20RB LY86 BAMBI TAPBPL IL18R1 HLA-DRB4 AMER1 CACNA2D1 NTF3 SETBP1 SELE NRAS MUC1 IL13 CACNB2 F13A1 TSC1 FGF5 RPS6KB1 PKM KCNN3 PPP2R1A SLC16A1 SPRED1 ACVR1B LAG3 FLT4 IL12RB1 GRIN2A HTRA1 SMC1A PRLR NTHL1 FAM20A HDC CDCA3 KIR2DS2 IL17RB BANK1 FZD6 ITPK1 CLEC4C EYA1 ENO1 ONECUT2 ARID1B PBRM1 THBD ELOB MYCN MT1B ACTR3B HLA-G CSF2RB PRKAA2 CDH5 POLR2J GDI2 MTOR SLC7A5 CREBBP ROBO4 ENTPD2 RPA3 TACSTD2 CD38 FCRL2 PLA2G2A PIM1 BLM THY1 NECTIN2 CEBPB CXCR5 FOXO4 IKBKB CLEC10A RPS6 EWSR1 NT5E MAPKAPK2 PRKDC STAG2 SMAD3 APEX2 PMAIP1 SUV39H2 MLH1 PLCG2 IL17A KITLG PPP1R15A SLC9A9 ADORA2A TFE3 TNFSF11 GRIN3A CTHRC1 PLOD2 CHRNB2 CBR1 IFNA7 CCL5 HMGN5 CYFIP2 ISG15 P4HA1 CD300C MS4A4A MGMT STMN1 CPA3 CD83 COL11A1 TLR7 RELB BCL2L1 CD46 ALDOA RFC3 PARP4 LTBP1 KDR OTOA RAD52 PLCB4 COL27A1 IL3 FGF17 LEPR BTLA UBB CDC20 IFNG SPINK5 TNFRSF8 TMIGD2 HOXA10 IL21 MERTK AZGP1 KCNK10 KLRF1 LAMA3 GOT2 HLA-DOB POLR2A PDGFB ENG FPR1 OPN3 MCM5 PRKX TUBB2B CCL11 IFITM2 FZD9 MS4A2 COL24A1 APLNR TSBP1 DEFB1 GTF2H3 CA6 C1QA CD3E SMAD9 CD300E FPR2 SNCA SOX2 CYLD MAP3K12 CALML6 CSF3 BTK ID4 TYK2 CASP10 FANCC MPO NKX3-1 GNG4 CACNA2D2 MMP3 HLA-A GNAS RAD51 HAMP CD37 FGFR4 RSAD2 SIRPG NFKBIZ HSPA2 RRM2 EOMES PRKAR2A GPI NRP1 BMI1 H3-5 CD93 H3C2 SELP SYCP1 FOXP3 FAAP24 BRIP1 NOTCH1 CFI CCL1 CST2 STAT5B CUL1 IRF3 LDHB CDC14B STAT2 SPO11 NUSAP1 MAPK14 FOS IL17RA PHLDA1 PAX3 MAGEC2 CYP1B1 VEGFB SMPD3 KLRC1 CSRP2 COL19A1 WNT3 LTAP1 EIPR1 SNRPD3 CDKN2AIP MAPK3 RAC1 KLRC3 E2F6 KAT2B TNFRSF13C IL12A ATP11C FGFBP2 BCL2 CD34 TLR3 NEIL1 SACK1A SLC2A1 CD1D TAPBP BAP1
